Paper: PMC12570910
Gene lists read by software from the paper's tables and supplementary files (Rummagene). Names were converted to human gene symbols, whatever the organism studied; row order is not kept.

Column: jitc-13-10-s002.pdf-0-Gene_names
Genes (38): ABCC1, ABT1, ADAM10, ANPEP, ATP1A1, ATP1B1, ATP1B3, ATP2B1, ATP2B4, ATP6V1H, BCL2, BST2, C4B, CCR2, CD101, CD151, CD300LF, CD38, CD44, CD53, CD81, CEBPZ, CHRAC1, CMTM6, CNOT2, CRIP1, CSE1L, CSNK1G2, DCUN1D1, DHX8, DPM1, ELMO2, EMC3, F11R, FCER1G, FLOT2, GGT1, GNAI2

Column: jitc-13-10-s002.pdf-1-GNAI3
Genes (36): GNAS, GNB4, H2AC18, HCK, HECTD1, HLA-A, HLA-B, HLA-DRA, HLA-DRB5, IGF2R, INTS7, ITGA4, ITGAL, ITGB1, ITGB2, ITGB5, LAIR1, LANCL1, LGALS8, LRRC8C, LYN, LYST, M6PR, MBNL1, MCEMP1, MGAT2, MICOS10, MRC2, MRPL13, MT-ATP6, MTX2, MYO1G, MYOF, NCSTN, NDUFA8, WASHC4

Column: jitc-13-10-s002.pdf-2-NDUFB7
Genes (40): NOTCH1, PANX1, PBXIP1, PECAM1, POLE3, PREX1, PTPRC, PTPRE, PTPRF, PTPRK, RAB5B, RAC1, RAP1A, RECK, RFTN1, RP2, RRAS, SCAMP2, SCARB1, SCRIB, SDHC, SEC23IP, SFT2D2, SLC16A3, SLC1A5, SLC25A19, SLC2A1, SLC2A9, SLC3A2, SLC43A3, SLC4A7, SLC7A5, SPN, SPPL2A, SSR3, ST14, STOM, STX12, TFB2M, TFRC

Column: jitc-13-10-s002.pdf-3-THBD
Genes (14): TLR2, TMA16, TMED3, TMEM70, TRIP12, TRPV2, TRRAP, TSEN34, TTC1, UBE4A, USP9X, VAMP3, VAMP7, VAMP8

Column: jitc-13-10-s002.pdf-4-Gene_names
Genes (37): ACTG1, ADAM10, AGFG1, AGK, ALG8, ATP1A1, ATP2B4, BTAF1, C19orf53, CD44, CIAO2A, CNPY2, COG4, COMMD9, CPM, DCTN1, DDX19B, DHX29, DNAJA4, EPHX1, ERAL1, GBA1, GEMIN4, GNAI3, GNAQ, GOSR1, GRPEL1, HDHD2, HIBCH, ITGB1, LAS1L, LCLAT1, LEMD3, LMF2, LYN, MAGED2, MMAA

Column: jitc-13-10-s002.pdf-5-MTM1
Genes (40): MYOF, NCAPH, NDUFB3, NDUFB4, NFRKB, NIPBL, PDCL3, PGM3, PIN1, PLCB3, PNO1, POLR2E, PPIP5K2, PRKAA1, PTPN23, PTPRC, PUS7, RAB13, RPA3, RPS27L, SCAF4, SCPEP1, SF3B5, SH3BGRL, SIRT6, SLC1A4, SLC1A5, SLC2A1, SQLE, SRC, SYVN1, TBL3, TCIRG1, TGM3, TNPO2, TRMT2A, UBL4A, UFM1, USP15, USP19

Column: jitc-13-10-s002.pdf-14-CD25_IL-2R
Genes (10): CD14, CD274, CD7, CTLA4, CX3CR1, EOMES, HAVCR2, ME1, NKG7, NT5E
